Gene lists read by software from the paper's tables and supplementary files (Rummagene). Names were converted to human gene symbols, whatever the organism studied; row order is not kept.

Genes (71): CNR1 GSTP1 RARG LTA4H AKR1C2 ACVR1 ITGAL RXRB PDE10A NR3C2 PDK2 CHEK2 CSNK1G3 ADK NAMPT VRK1 CHEK1 MAP2K1 CA2 KIF11 AKR1C1 PTK2 CYP2E1 CDK2 MAT2B MAPK10 STK24 APOD PGK1 FKBP1A GABBR1 PGR CSNK1D RBP4 CRABP2 ACSM2A PIK3CG PIM1 TTBK1 DCK GSK3B RORC BACE1 F2 PTGS2 HSD11B1 GCK HSP90AA1 MMP20 CSNK1E PDXK ALB AMD1 GSN PTGR3 SYK SDHD AURKA MMP3 FNTA LCK RXRA AKR1D1 FABP4 HSPA8 CASK MMP1 SHBG CYP11B2 HSD17B1 CYP2A6
Column: 41598_2022_26446_MOESM5_ESM.xlsx-related_diseases-Unnamed_2
Caption: of esophagus, leukemia, and melanoma were related to 65 targets that were linked to **3**  Supplementary Information 5

Paper: PMC9789083
